Paper: PMC9478394
Source: Rummagene, which extracts columns of genes from supplementary tables. Genes are given as human symbols even where the study used another organism, and not in the table's order.

Column: main.nxml--Gene_Symbol
Caption: **Table 9**  The summary of the hub proteins identifiedYWHABPRKCDCEBPBBCL6IRF1TRIM25UBCHLA-CBIRC3LEF1TRAF4CAMK4CREBBP
Genes (13): BIRC3, UBC, BCL6, YWHAB, LEF1, CREBBP, HLA-C, IRF1, CEBPB, TRAF4, CAMK4, TRIM25, PRKCD

Column: mmc1.xlsx-DEG_P_0_05-Unnamed_0
Caption: Supplementary materials CANaranjo et al Heliyon 2021.xlsxS
Genes (69): IRF1, HAPLN3, GRB10, PRKCD, PHF21A, FLOT2, TRAF4, ANKRD22, CAMK4, SIPA1L2, IRAK3, ITM2A, NIPAL3, ZNF737, TRIM25, PIK3IP1, SLC16A10, PPP1R14B, RPRD2, FCGR1A, GIMAP5, SLC11A1, WWC3, CEP68, DCTN4, ARRDC4, PARP9, INPP5A, TMEM121B, RCAN3, HLA-DOB, BIRC3, GOLM1, IL1R2, CEBPB, NT5E, FKBP5, DBNDD1, FMNL1, DNPH1, LILRB2, C3AR1, MAL, TXNIP, BCL6, CD68, CLEC4D, DCTPP1, DSC2, LEF1, PLEKHM1, MAN2A2, CCR7, MCEMP1, SIRPG, FCMR, INTS3, CYBB, LIPN, DPH5, GCA, ITPRIP, FCRL3, HLA-C, LOXHD1, YWHAB, RHOH, NR3C2, APOBEC3A

Column: mmc1.xlsx-genenames-HLA-C
Caption: Supplementary materials CANaranjo et al Heliyon 2021.xlsxS
Genes (68): SLC16A10, IRAK3, DSC2, TRIM25, GCA, LEF1, RPRD2, DNPH1, PARP9, CLEC4D, LIPN, CD68, NR3C2, SIPA1L2, PRKCD, CEBPB, DBNDD1, C3AR1, IRF1, IL1R2, FCRL3, FLOT2, CAMK4, MCEMP1, DCTPP1, PLEKHM1, FMNL1, GRB10, DPH5, TRAF4, RHOH, LILRB2, MAL, WWC3, DCTN4, INTS3, TMEM121B, HLA-DOB, SLC11A1, PHF21A, NT5E, ITPRIP, YWHAB, SIRPG, MAN2A2, PPP1R14B, HAPLN3, ARRDC4, ANKRD22, ITM2A, FKBP5, FCGR1A, BCL6, PIK3IP1, NIPAL3, APOBEC3A, RCAN3, CEP68, GOLM1, BIRC3, INPP5A, FCMR, CCR7, LOXHD1, CYBB, GIMAP5, TXNIP, ZNF737
